Paper: PMC4430702
Source: Rummagene, which extracts columns of genes from supplementary tables. Genes are given as human symbols even where the study used another organism, and not in the table's order.

Column: leu201515x1.docx-1-gene_symbol
Caption: Click here for additional data file
Genes (32): AGFG1, AGO1, AGPS, ARTN, ATE1, ATRAID, BTF3L4, CCDC88A, CD58, CLOCK, CPSF6, CTBS, DDX46, EIF1, FCER2, FPR2, FRYL, FUT6, GPAM, HNRNPA2B1, IARS2, ISOC1, KPNB1, PIGK, PPP4R3B, PSMD12, SANBR, SLITRK5, SMC1A, TGIF2, TNNI3K, ZYG11B
